Paper: PMC7386203 (part 1 of 4)
Gene lists read by software from the paper's tables and supplementary files (Rummagene). Names were converted to human gene symbols, whatever the organism studied; row order is not kept.

Column: 13059_2020_2089_MOESM5_ESM.xlsx-Sheet1-Gene_Symbol
Caption: single dominating variant association. Of the 2743 gene-phenotype associations uniquely found by PWAS (Fig. **5**)  Additional file 5: Table S4: The 48 gene-phenotype associations defined as “PWAS-exclusive”
Genes (43): ANAPC4 CD80 CEP120 CHORDC1 CLVS2 CSTF2T FHIP2A FOXG1 FOXP1 GAPT GOLIM4 GPD1L IL1B IL6 INPP1 ITGB1BP1 LATS1 LYRM7 MC4R MLLT3 MUTYH NSUN2 OSGEP PFKP PHF2 PPP1R3B PRPF39 PWWP2A SLC39A8 SLC71A1 SNX19 SPOPL STYX TFAP2D TMEM243 TMEM26 TNPO3 TRIM66 TSLIG2 UNC79 ZIC5 ZNF654 ZNF789

Column: 13059_2020_2089_MOESM3_ESM.xlsx-0_Height-symbol
Caption: all 49 tested phenotypes, with complete per-gene summary statistics, is available in Additional file **3**  Additional file 3: Table S2: Full per-gene summary statistics of all significant PWAS associations across all 49 tested phenotypes
Genes (1556): A2M AAGAB AAMDC ABCC8 ABHD15 ABRACL ACADL ACBD4 ACE ACHE ACIN1 ACKR5 ACOXL ACP1 ACP2 ACRV1 ACSBG2 ACSF3 ACSL5 ACTL10 ACTL6A ADA2 ADAM15 ADAMTS10 ADAMTS17 ADAMTS3 ADAMTS5 ADAMTS6 ADAMTS8 ADAMTSL3 ADAMTSL4 ADAR ADCY3 ADCY6 ADGRG4 ADGRG6 ADGRV1 ADO AFAP1 AFG2A AGFG1 AGL AGPAT3 AGRP AGXT AK9 AKAP10 AKAP12 AKAP19 AKAP5 AKAP9 AKR1E2 ALCAM ALDH3B2 ALG3 ALPK3 ALPL ALS2CL AMH AMOT AMOTL2 AMPD1 AMZ1 ANAPC4 ANAPC5 ANGPTL6 ANKDD1A ANKDD1B ANKFN1 ANKIB1 ANKLE1 ANKRD27 ANKRD52 ANKS3 ANKZF1 ANO1 ANO8 ANP32E ANXA9 AOC1 AP1G1 AP3D1 AP4E1 APC APOBEC3G APOC4 AQP11 ARFGAP2 ARFGAP3 ARHGAP12 ARHGAP27 ARHGAP9 ARHGEF12 ARHGEF16 ARHGEF2 ARHGEF3 ARHGEF40 ARL2 ARMH1 ARRDC2 ARSI ASCC2 ASPRV1 ASPSCR1 ASTL ASTN1 ASTN2 ATAD1 ATAD2B ATF4 ATF7IP ATG16L1 ATG4B ATG9A ATP23 ATP6V0A2 ATP6V1C2 ATP7A ATRX ATXN1L ATXN3 AURKB AXIN1 B3GNT4 B3GNT7 B3GNT8 B4GALNT1 B4GALNT2 B4GALT4 B9D2 BAD BAG3 BAG6 BAIAP2 BAZ2A BBOF1 BBS5 BCAR1 BCKDHA BCL6 BECN1 BFAR BICRA BLTP3A BMP2 BMP3 BMP6 BMP8A BMPR1A BOC BOD1L1 BORCS6 BPIFA3 BPIFB4 BRD2 BRPF1 BRWD1 BSDC1 BTC BTN1A1 BTN3A3 BTNL2 C11orf24 C11orf86 C14orf39 C17orf58 C17orf67 C1QTNF8 C1QTNF9B C1RL C1orf105 C1orf141 C1orf185 C2 C20orf173 C2orf69 C3orf18 C4A C4orf17 C4orf36 C5orf22 C6orf47 C9 CA12 CABLES1 CABLES2 CABP2 CACYBP CALCA CALHM6 CAMLG CAND2 CAPN6 CARD9 CARMIL1 CASKIN2 CAT CATSPER1 CATSPER3 CATSPER4 CATSPERH CBR3 CCDC169 CCDC17 CCDC180 CCDC184 CCDC24 CCDC3 CCDC32 CCDC47 CCDC50 CCDC57 CCDC66 CCDC77 CCDC78 CCDC91 CCDC92 CCER2 CCHCR1 CCN1 CCNA2 CCND3 CCNH CCNJL CCPG1 CD109 CD19 CD200R1L CD248 CD320 CD52 CD68 CDC20B CDC25C CDCA4 CDH11 CDH3 CDH5 CDHR4 CDKN1B CDKN1C CELA1 CELSR2 CENPE CENPO CENPT CENPW CEP120 CEP192 CEP250 CEP55 CEP63 CEP70 CERS2 CERS5 CFAP184 CFAP36 CFB CHAF1B CHD1L CHD6 CHGA CHPT1 CHRNB1 CHST3 CHUK CIMIP6 CINP CITED1 CKAP4 CLCNKA CLDN23 CLEC11A CLEC18A CLEC3A CLHC1 CLIC1 CLPP CLPS CLPSL1 CLPSL2 CNBD2 CNMD CNNM2 CNOT12 CNOT4 CNPPD1 COASY COBL COL10A1 COL11A1 COL14A1 COL1A2 COL24A1 COL2A1 COL4A6 COL5A2 COL6A1 COL6A2 COL7A1 COL9A2 COL9A3 COLGALT2 COPG1 COPRS COQ10A COQ5 COQ8B CORO6 CORO7 CPED1 CPN2 CPNE1 CPNE3 CPS1 CPSF4L CPZ CREB3L2 CRIM1 CRIP1 CRLF3 CRTC3 CSF2 CSGALNACT2 CTBS CTDNEP1 CTU2 CUL4A CUL7 CUL9 CWC22 CWH43 CXorf58 CYBA CYP11B2 CYP19A1 CYP26B1 CYP3A43 CYP4A22 CYTL1 DAG1 DALRD3 DAP DBH DBN1 DCAF11 DCAF15 DCAF16 DCBLD2 DCC DCPH1 DDHD2 DDR2 DDX10 DDX27 DDX4 DEF6 DEFB108B DENND2A DENND5B DEPTOR DERL1 DGAT1 DGKZ DHX34 DHX58 DIDO1 DIS3 DISP1 DKK1 DKK3 DLG1 DLG5 DLX5 DMAC2 DMBT1 DMGDH DMP1 DNAAF9 DNAH10 DNAH12 DNAH2 DNAI4 DNAJA3 DNAJC30 DNMT1 DOC2A DOK2 DOP1A DPEP1 DPEP2 DPP3 DPY19L1 DR1 DRC3 DROSHA DSE DTL DUSP1 DXO DYNC2LI1 DYRK1A DYRK1B E2F1 E2F7 EBLN2 ECE1 ECEL1 ECM2 EDN2 EEF1AKMT2 EFCAB12 EFCAB13 EFL1 EFS EGFL8 EGLN2 EHMT2 EIF2AK3 EIF6 ELK3 ELL ELOA2 ELOVL3 EML4 ENDOD1 ENPP2 ENTR1 EPB41L4B EPRS1 EPS15 ERI2 ERVW-1 ESR1 ESRRA ESYT3 ETFA EVI5 EVPLL EXD1 EXOSC5 EXTL1 EYA4 F2 FAM111A FAM114A1 FAM120A FAM120AOS FAM120C FAM151B FAM153A FAM161B FAM162B FAM167A FAM170A FAM180A FAM184B FAM186A FAM186B FAM187A FAM221B FANCA FANCI FARP2 FBLIM1 FBN2 FBP1 FBP2 FBXL12 FBXL14 FBXL19 FBXO30 FBXW8 FCHO2 FER FEZ2 FFAR4 FGA FGF21 FGFBP3 FGFRL1 FHOD1 FIBIN FIBP FLNB FMNL1 FN1 FNBP4 FNDC3A FNDC3B FNDC9 FNIP1 FOLH1 FOXD2 FOXM1 FOXR2 FRAT2 FREM3 FRK FRZB FTSJ3 FUT2 FXYD1 G6PC2 GAL GALNS GALNT5 GALR1 GARIN5B GASK1A GATAD1 GCAT GDF5 GFPT2 GFY GHR GHRHR GIGYF2 GIN1 GIP GIPC2 GJE1 GK2 GLDN GLI4 GLIS1 GLIS2 GLT8D2 GMPPB GMPR2 GNL3 GNRH1 GOLGA1 GOLGA2 GOLGA3 GOLGA4 GOLGA6C GON4L GPANK1 GPAT3 GPD2 GPER1 GPR174 GPR20 GPR35 GPR45 GPR78 GPSM1 GPX5 GPX8 GRAMD2A GRB14 GRK4 GRK5 GRK6 GRXCR1 GSDMC GSK3A GSTA2 GSTM1 GTF2E2 GTF2H4 GTF2IRD2 GTF3C6 GUSB GYG1 GYPB GZMA H1-2 H1-3 H1-4 H1-5 H1-7 H2BC12 H6PD HAPLN3 HCAR3 HCLS1 HCRTR1 HCRTR2 HDAC6 HDLBP HDX HECTD1 HEMK2 HERC1 HERC4 HFE HGFAC HIGD1B HIVEP2 HIVEP3 HK3 HLA-B HLA-C HLA-DOB HLA-DPB1 HLA-DRB1 HLA-DRB5 HLA-F HMGXB4 HOMEZ HOOK2 HOOK3 HOXA4 HOXB1 HOXB3 HOXC8 HSD17B1 HSD17B14 HSD17B2 HSPA1L HSPBAP1 HTRA1 HTT HYAL1 IARS1 IBA57 ICE1 IER2 IER3 IFT88 IGFLR1 IL11 IL11RA IL16 IL27 IL3 IL33R IL34 IL40 IMP4 INAFM1 INPP1 INPP4A INPP5B INPP5J INS-IGF2 IP6K3 IQCC IQCF6 IQCK IRF2BP2 IRF3 IRF5 IRS4 ITCH ITGA1 ITGB5 ITIH1 ITIH3 ITIH4 ITM2A ITPR3 IZUMO1 JAK2 JAML JMJD1C JMJD4 JUP KANSL1 KANSL2 KAT7 KCND2 KCNE4 KCNH2 KCNH3 KCNH6 KCNJ13 KCNJ15 KCNMB2 KCTD20 KDM7A KHK KHNYN KIAA0586 KIAA1614 KIF15 KIFBP KIFC1 KISS1 KLF11 KLF12 KLHDC7B KLHL21 KLHL23 KLHL25 KLHL27 KLHL28 KNTC1 KPNA3 KPNB1 KRTAP20-1 KRTAP5-3 KRTCAP3 KYNU L3MBTL3 LAMA2 LAMB2 LAMC1 LBX2 LCA5 LCAT LCE1D LCORL LECT2 LEMD2 LETM1 LHB LILRB5 LLGL1 LMF2 LMTK1 LOXL1 LOXL2 LOXL3 LOXL4 LPCAT1 LRCH1 LRFN4 LRP1 LRP10 LRP5 LRP6 LRRC36 LRRC37A LRRC37A2 LRRC41 LRRC43 LRRD1 LRSAM1 LRWD1 LST1 LTA LTBP1 LTN1 LVRN LY6D LY6G6F M6PR MACC1 MACF1 MAF1 MAFA MAGEE2 MAN2A2 MAP1B MAP3K1 MAP3K12 MAP3K4 MAP4 MAP7D2 MAP7D3 MAPK15 MAPT MARVELD3 MASP2 MAST2 MATN2 MATN3 MATN4 MCAT MCCD1 MCL1 MCM8 MDP1 MEGF8 MEGF9 MEIOB MEIOC MEP1B METTL13 METTL15 METTL21A METTL22 MEX3C MFHAS1 MFSD2B MGP MIA2 MICAL1 MIMS2 MISO1 MKRN1 MLH1 MLPH MLXIP MLXIPL MMAB MMP24 MMS19 MMUT MOG MOS MPDU1 MPHOSPH6 MPO MRGPRX3 MRPL23 MRPL51 MRPL53 MRPS26 MRPS31 MRPS7 MS4A6E MSN MTCH1 MTCH2 MTCL2 MTERF1 MTERF4 MTIF3 MTMR11 MTMR4 MTNR1B MTTP MUC21 MUC22 MVB12B MYADML2 MYBL1 MYBL2 MYBPC3 MYCL MYEOV MYL9 MYO15A MYO1G MYOG MYPN MYRFL NAA25 NAA60 NACAD NAT14 NBN NCAN NCAPG NCKAP1 NCOA1 NCR3 NDUFAF1 NECAB3 NEDD4 NEK4 NEMP2 NENF NEO1 NEURL1 NEXN NFATC4 NFIC NFX1 NGF NIF3L1 NINJ1 NINL NIPAL1 NKAPL NMB NMU NOB1 NOC3L NOP14 NOP9 NOTCH4 NPBWR2 NPC1 NPEPPS NPHP4 NPIPB8 NPR3 NPVF NQO1 NQO2 NR0B2 NR2F6 NR4A3 NRK NTAN1 NTSR1 NUCLEOLIN NUDCD1 NUDCD3 NUDT6 NUDT8 NUP155 NUP160 NUP42 NUSAP1 NUTM2F OBP2B OBSL1 OLFML2A OMG OPRD1 OR10C1 OR10V1 OR11A1 OR13J1 OR14J1 OR2B3 OR2F2 OR2H2 OR2J1 OR2W1 OR4A47 OR4B1 OR4C11 OR4C5 OR4X2 OR51D1 OR5AS1 OR5B17 OR5B2 OR5D14 OR5M1 OR5M3 OR5V1 OR5W2 OR8H2 OR8H3 OR8J1 OR8J3 OR8U1 OR9G4 ORC4 OSGIN1 OTUD4 OXER1 P2RX1 P4HB PABPN1L PACC1 PACS1 PACSIN1 PAGE3 PAGE5 PAM PANK2 PAPLN PAPPA PARD6A PARL PARP10 PATE4 PATJ PBLD PBX2 PCDHA10 PCDHA4 PCDHA9 PCDHB11 PCDHB15 PCDHB6 PCDHGA1 PCDHGA10 PCDHGA2 PCDHGA7 PCDHGB3 PCDHGC3 PCGF6 PCK2 PCNX2 PCSK1 PCYOX1L PDCD6 PDE11A PDE12 PDE2A PDE3A PDE3B PDE5A PDE7A PDE8A PDF PDIA2 PDLIM2 PDLIM4 PDLIM7 PDXDC1 PEAK1 PELO PER1 PEX1 PEX16 PEX2 PFAS PGM3 PGPEP1L PGR PHC1 PHC3 PHETA1 PHF1 PHF14 PHF2 PHF20 PHF21A PHF8 PIBF1 PIERCE2 PIEZO1 PIGC PIGQ PIK3R3 PIP4K2A PITX1 PJA1 PKD1 PLA2G4B PLAG1 PLBD1 PLCD1 PLCG1 PLD2 PLEC PLEKHA1 PLEKHA4 PLEKHG4 PLEKHG4B PLIN1 PLIN2 PLPP5 PLXND1 PML PNMA2 PNMT PNO1 PNP PNPLA1 PNPO POC1B POC5 POLA2 POLB POLL POLR2L POMC POTEI POU2F3 PPA2 PPCDC PPIP5K2 PPP1R15A PPP1R18 PPP2R3A PPT2 PRDM7 PREB PREX1 PRIM1 PRKAG1 PRKRIP1 PROB1 PROCR PRR29 PRRC2A PRRG2 PRRT3 PRSS38 PRSS50 PRX PSMB4 PSMB8 PSMB9 PSMD13 PSMD2 PSMD9 PSME4 PTCH1 PTH1R PTH2R PTPN12 PTPN21 PTPRCAP PTPRJ PUS3 PXK PXMP4 PXN PYDC1 QSOX2 QTRT1 RAB19 RAB28 RAB3IL1 RALY RANBP6 RAP1GAP2 RAPGEF6 RAPSN RARRES1 RASIP1 RASSF7 RAX RBL2 RCBTB1 REEP4 RENBP REPS1 REST RETREG2 RFX5 RFXAP RGS9 RHBDL3 RHOT2 RIBC2 RILPL1 RIN1 RLIM RMI1 RMND1 RNASE1 RNF135 RNF183 ROCK2 RP9 RPA1 RPA2 RPF1 RPL13 RPL29 RPL5 RPL7A RPP21 RPS6KA1 RPS6KL1 RPTN RPUSD4 RRP15 RRP36 RSPH10B RSRP1 RTL1 RTL3 RTN4RL2 RTP2 S100A12 SAAL1 SACK1C SACK1E SAMD3 SAP25 SAPCD1 SART1 SAT2 SAXO1 SBNO1 SCAF1 SCAF11 SCAND3 SCFD1 SCGB2A1 SCGB3A1 SCIN SCN2B SCN4A SDC1 SEC23IP SEC31B SEH1L SEMA3D SENP2 SENP6 SENP7 SEPHS1 SEPTIN4 SERINC4 SERPINA1 SERPINE2 SERPINF1 SETD9 SFRP1 SFTA2 SFTPD SH2B1 SH2B3 SH2D1B SHBG SHD SHKBP1 SHMT1 SIK3 SIRAL2 SIX6 SKI SKIC2 SKOR2 SLBP SLC11A1 SLC17A1 SLC17A2 SLC17A4 SLC22A4 SLC24A1 SLC25A37 SLC25A42 SLC25A43 SLC25A45 SLC25A5 SLC26A3 SLC2A9 SLC30A9 SLC35D4 SLC35E2B SLC35E3 SLC35G2 SLC35G6 SLC38A8 SLC38A9 SLC39A11 SLC39A13 SLC39A14 SLC39A8 SLC3A1 SLC44A2 SLC44A4 SLC4A1 SLC4A11 SLC4A7 SLC52A1 SLC5A11 SLC5A6 SLC6A12 SLC7A11 SLC8A3 SLC9A4 SLF2 SLFNL1 SMAD3 SMCR8 SMG7 SMIM22 SMIM24 SMIM29 SMPD2 SMPD3 SMURF2 SNAI1 SNAP47 SNAPC4 SNED1 SNX15 SNX21 SNX32 SNX33 SNX8 SOWAHB SPAG8 SPATA7 SPEM2 SPG7 SPIN2A SPIN2B SPPL2C SPSB3 SREBF1 SRSF9 SSH2 SSR1 SSTR4 ST3GAL6 ST7L ST8SIA3 ST8SIA5 STAB1 STARD13 STAT2 STC2 STH STIL STIMATE STING1 STK35 STK36 STN1 STOX1 STRA6 STRBP STT3B SUB1 SUCLG2 SUGP1 SULT1A1 SULT1A2 SUPT16H SUSD5 SUZ12 SWT1 SYNGR1 TACC2 TACC3 TAF11 TAF2 TAF5 TAP2 TARS1 TAX1BP1 TBC1D28 TBKBP1 TBX10 TBX15 TBX18 TBX4 TBXT TCEA2 TCEAL2 TCF19 TCN2 TCP11 TCP11L2 TCTA TCTN3 TDG TDRD12 TECPR2 TEKT4 TENT5D TERB1 TESMIN TESPA1 TET2 TEX14 TEX44 TFAP4 TFPT TGM1 TH THADA THAP4 THRA THUMPD1 THUMPD3 TIAM2 TICRR TIE1 TIPE3 TIRAP TLDC2 TLL2 TLR6 TM6SF2 TM9SF1 TMBIM1 TMBIM4 TMED5 TMEM106B TMEM106C TMEM116 TMEM120B TMEM121B TMEM184A TMEM238 TMEM247 TMEM278 TMEM43 TMEM53 TMEM63A TMPRSS12 TMTC4 TNFRSF11A TNFRSF13C TNFSF13 TNRC18 TNRC6A TNXB TOMM7 TOP1MT TOP3A TP53 TPCN2 TRAP1 TRAPPC11 TRIM13 TRIM15 TRIM38 TRIM52 TRIM63 TRIM7 TRIM74 TRIOBP TRIP11 TRMT44 TRMU TRPC1 TSBP1 TSC1 TSC22D1 TSEN15 TSGA10 TSKS TSNAXIP1 TSPAN6 TSPYL1 TSPYL4 TST TTBK1 TTBK2 TTC28 TTC3 TTLL12 TTLL4 TTLL5 TUBD1 TUBG2 TULP1 TULP4 TUT7 TXLNA TXNDC5 TYW1 UBD UBE3B UBE3D UBE4A UBTD2 UBXN11 UBXN6 UBXN7 UFSP1 UGGT2 UGT2B15 UGT3A1 UNC5CL UNKL UPF2 UPF3A UPK1A UPK2 UQCC1 UQCC2 UQCR10 USP16 USP35 USP44 UST UTP14C UTS2 VARS1 VARS2 VASN VILL VPS18 VPS4B VPS9D1 VTN WBP1L WDR1 WDR12 WDR17 WDR20 WDR24 WDR31 WDR6 WDR72 WDR73 WDR76 WDR83OS WDR87 WDR90 WDR97 WFDC3 WIPI1 WNT10B WNT6 WNT8B WRAP53 WRAP73 WSB1 WWP2 XPC XRCC3 XRN1 XRRA1 YDJC YEATS2 YIF1A YY1AP1 ZAR1 ZBED6 ZBTB1 ZBTB32 ZBTB33 ZBTB38 ZBTB4 ZC3H4 ZDHHC1 ZDHHC24 ZFAND2B ZFAT ZFP36L2 ZFYVE19 ZFYVE9 ZHX3 ZKSCAN8 ZNF106 ZNF112 ZNF138 ZNF14 ZNF142 ZNF143 ZNF19 ZNF205 ZNF207 ZNF219 ZNF23 ZNF235 ZNF239 ZNF273 ZNF276 ZNF311 ZNF333 ZNF354C ZNF408 ZNF44 ZNF470 ZNF471 ZNF485 ZNF491 ZNF500 ZNF501 ZNF526 ZNF565 ZNF568 ZNF585A ZNF585B ZNF608 ZNF619 ZNF628 ZNF638 ZNF676 ZNF704 ZNF732 ZNF738 ZNF76 ZNF768 ZNF774 ZNF782 ZNF783 ZNF789 ZNF799 ZNF831 ZNF839 ZNF844 ZNF878 ZNF879 ZNF98 ZNFX1 ZNRF3 ZP2 ZRANB3 ZSCAN16 ZSWIM3 ZXDA

Column: 13059_2020_2089_MOESM3_ESM.xlsx-1_Body_mass_index-symbol
Genes (388): ABCC8 ABCG2 ABTB3 ACTR1B ADAMTS4 ADCY3 AFAP1 AHR AKAP6 ALAS1 ALKBH1 ANAPC4 ANKDD1B ANKRD12 ANKRD31 ANKRD53 ANTXR2 AP5B1 APC APOBEC2 APOBR APOE ARHGEF26 ARPC5L ASPHD1 ATG9A ATP6V1E1 B3GNT4 B4GALNT4 BAZ1A BBS4 BCL2L13 BDNF BLTP3A BMP8A BRD8 BRIX1 BTN2A1 C17orf58 C18orf63 C19orf73 C3orf18 C6orf47 CALCOCO2 CATSPER2 CATSPERZ CBX8 CCDC186 CCDC34 CCDC57 CCDC88B CCDC92 CCHCR1 CCND3 CCT3 CD19 CDC25C CDH10 CDH15 CDHR3 CDHR4 CENPE CENPO CEP120 CEP295NL CHID1 CHORDC1 CLDN23 CLEC18A CNGB3 CNOT7 CNTNAP3 COA8 COL16A1 COMMD1 COMT COPRS COQ4 COX7B2 CPA4 CPNE1 CPNE7 CRTC1 CSPG5 CTDNEP1 CWC22 CYP8B1 DDX20 DDX27 DDX60L DHFR2 DHX16 DHX36 DMPK DNAJC11 DNASE1 DOC2A DPEP1 DXO EBAG9 EDEM3 EGFL8 EHBP1L1 ELOA2 ENO3 ENTPD6 ERC2 ERI1 ERMAP EXD1 EXD2 FAM114A2 FAM171A1 FANCE FBLN7 FBXL19 FHIP2B FKBP2 FLT3 FNBP4 FUT8 GALNT4 GATC GCNT4 GINS1 GIP GIPC2 GIPR GLP1R GLS2 GNL3 GPANK1 GRK4 GSAP GTF2IRD2 H1-1 H1-6 H2BC13 HDAC9 HEATR4 HGSNAT HIP1R HMGB4 HNF4G HR HROB HSD17B12 HSD3B7 HYAL3 HYPK IFI30 IL12RB1 IL27 IL34 ILDR2 INCA1 INPP5A IP6K3 IQCK ITIH1 ITIH3 ITIH4 ITPR3 JMJD1C KCMF1 KCNA7 KCND3 KCNH2 KDM3A KIAA0408 KIAA1143 KRT37 KRTAP17-1 KRTAP4-11 KRTAP4-9 KRTAP9-2 KRTAP9-3 L1TD1 LCORL LGR4 LMOD1 LMTK1 LONRF2 LOXL4 LRRC27 LRRC47 LST1 LUZP1 LYRM4 MAK16 MAP4 MAP7D1 MAPK6 MASP2 MAST3 MBIP MC4R MCCC1 MDH2 ME3 MGST3 MINK1 MIPEP MLX MLXIP MPIG6B MPV17L2 MRPL28 MST1R MTCH2 MTX1 MUS81 MYOD1 NADK NARF NBAS NBEA NDUFAF1 NEK4 NEURL1 NEURL4 NEXN NFU1 NHSL3 NINL NKAIN3 NKPD1 NOP14 NPC1 NPIPB11 NPIPB6 NPIPB8 NPTX1 NQO1 NR4A3 NRXN2 NSMCE4A NUDCD3 NUP160 OAF OR12D3 OR2B2 PACSIN1 PATJ PCDH11X PCDH8 PCDHGC5 PCSK1 PCSK7 PDILT PDPR PGBD1 PHF2 PHLPP2 PIAS4 PIDD1 PIK3R3 PITPNM2 PJA1 PKD1 PLCL1 PLEKHG4 PML PNPLA2 PNPO POC5 POLDIP3 POMC PPARG PPP1R18 PPT2 PRMT6 PROCR PRR14 PRSS16 PRSS53 PSMD2 PSMD9 PTPRN2 PWWP2A R3HDM2 RAB17 REX1BD REXO1 RIN1 RMDN1 RNF168 RPAP2 RRP7A RYR2 SAMD11 SATL1 SCN1A SCN5A SCN7A SDHAF4 SDR9C7 SECISBP2L SEMA3F SEMA6C SETD5 SH2B1 SHISA4 SIGLEC9 SKIC2 SKOR2 SLC17A2 SLC22A10 SLC25A36 SLC2A2 SLC35G2 SLC35G5 SLC38A9 SLC39A8 SLC4A1 SLC4A2 SLC6A20 SLF2 SMARCAD1 SNAPC3 SNX19 SOS2 SPARC SPHKAP SRSF9 STAB1 STEEP1 STK35 STK36 STRC SUGP1 SULF2 SULT1A1 SULT1A2 SUN2 TAOK2 TAT TCEA2 TCF19 TFAP2D THAP3 TIPIN TLCD3B TMEM106C TMEM52 TNFRSF14 TNPO3 TNRC6A TRAF3 TRAPPC10 TRIM47 TRIM66 TRMU TRPT1 TSLIG2 TSPAN3 TTI2 UBQLN4 ULK3 UNC79 VARS1 VSTM2L VXN WDR55 WDR93 WDSUB1 XRCC3 YIF1A YIPF7 ZFP36L1 ZFP92 ZKSCAN3 ZKSCAN4 ZMIZ2 ZMPSTE24 ZNF12 ZNF322 ZNF35 ZNF408 ZNF654 ZNF76 ZNF768 ZNF789 ZNF800 ZNF839 ZSCAN29 ZSCAN31 ZWILCH

Column: 13059_2020_2089_MOESM3_ESM.xlsx-2_Waist_circumferen-symbol
Genes (279): AAGAB ABCG2 ABTB3 ACTR1B ADCY3 AKAP6 AKR1C1 ALAS1 ANAPC4 ANKDD1B ANKRD31 ANTXR2 APC APOBR APOE ARHGEF26 ASB16 ASPHD1 ATP6V1E1 ATP7A B3GNT4 BAZ1A BBS4 BCL2L13 BDNF BLMH BLTP3A BRD8 BTN1A1 BUD13 C11orf52 C17orf58 C18orf63 C19orf73 C20orf173 C6orf47 CABP2 CATSPER2 CBX8 CCDC186 CCDC34 CCDC57 CCND3 CCNH CCT3 CD19 CDH15 CDHR3 CENPO CEP120 CHORDC1 CLDN7 CLEC18A CNGB3 COA8 COL16A1 COL6A1 COMMD1 COMT COQ4 CPNE1 CPNE7 CRLF3 CRTC1 CTDNEP1 CTNNAL1 CTU2 CWH43 DCAF11 DDX20 DHFR2 DHX36 DLAT DMXL2 DNASE1 DOC2A DUSP6 DXO EBAG9 EGFL8 EIF2S3 EIF6 EMC6 ENTPD6 EPB41L4B ERMAP FBXL19 FERRY3 FLT3 FNBP4 FOXJ3 GATC GCNT4 GINS1 GIPC2 GIPR GLP2R GOLGA3 GPANK1 GSAP GSTP1 GTF2E2 GTF2IRD2 HDAC9 HEATR4 HGSNAT HIP1R HNF4G HPSE HROB HSD17B12 HSD3B7 IFI30 IL12RB1 IL15 IL27 ILDR2 IMP3 IMPACT INCA1 IQCB1 JMJD1C KCND3 KCNH2 KIAA1143 KRT37 KRTAP17-1 KRTAP29-1 KRTAP4-11 KRTAP4-9 KRTAP9-2 KRTAP9-3 LCORL LMOD1 LMTK1 LONRF2 LOXL4 LUZP1 LYRM4 MAK16 MAPK6 MAPT MAST3 MC4R MCCC1 MEF2D METTL21A MLX MLXIP MPV17L2 MRPL28 MRPS7 MST1R MTCH2 MTMR11 MUS81 MYO18A NADK NBAS NEXN NFU1 NHSL3 NINL NKAIN3 NPC1 NPIPB6 NPIPB8 NPTX1 NQO1 NRXN2 NUP160 OR5V1 PACSIN1 PATJ PAX8 PCDH11X PCSK1 PCSK7 PDCD6 PDILT PHF2 PIERCE2 PIEZO1 PKD1 POC5 PPARG PPL PPP1R36 PPT2 PRMT6 PRR14 PRSS53 PSMD2 PSMD9 PTK2B PWWP2A R3HDM2 RAB17 REXO1 RMC1 RMDN1 SART3 SCN1A SCN5A SDR9C7 SEMA3F SEMA6C SETD5 SGIP1 SH2B1 SHISA4 SKIC2 SLC17A2 SLC25A36 SLC26A1 SLC2A2 SLC2A4RG SLC35G2 SLC39A8 SLC4A2 SLF2 SLFNL1 SMIM22 SMIM29 SNAP47 SNAPC3 SNX19 SOS2 SPG7 SRSF9 SSTR5 STAB1 STEEP1 STRN3 SUGP1 SULT1A1 SULT1A2 SYNC TAOK2 TAT TBX10 TCEA2 TCF19 TET2 TFAP2D TGFBRAP1 THAP3 TIPIN TLR9 TMEM120B TMEM52 TNFRSF14 TNPO3 TNRC6A TRAF3 TRAPPC10 TRIM66 TRMU TSLIG2 TTI2 ULK3 UNC79 VSTM2L WDR46 WDR93 WNT9B WSCD2 XRCC3 ZACN ZBTB46 ZMIZ2 ZNF12 ZNF500 ZNF546 ZNF646 ZNF654 ZNF76 ZNF768 ZNF789

Column: 13059_2020_2089_MOESM3_ESM.xlsx-3_Hip_circumference-symbol
Genes (475): ABCG2 ABHD15 ACTR1B ACVR1C ADAMTS4 ADCY3 ADCY6 ADO AKAP6 ANAPC4 ANAPC5 ANKDD1B ANKRD31 ANTXR2 AOC1 AP5B1 APOBEC2 APOBR APOE AR ARHGAP27 ARHGAP28 ARHGEF26 ARPC5L ASCC1 ASPHD1 ASTL ATG4B ATP6V0A2 ATP6V1H ATP7A B3GNT4 B4GALNT4 BAG6 BAZ1A BBS4 BDNF BLTP3A BRD8 BTN1A1 BTN2A1 BTNL2 BUD31 C14orf39 C17orf58 C19orf73 C20orf173 C2CD4B CALCA CALCOCO2 CATSPER2 CATSPERZ CCDC186 CCDC34 CCDC88B CCDC92 CCHCR1 CCND3 CCT3 CD19 CDC25C CDH10 CDH15 CDHR4 CEP120 CERS2 CFB CHD1L CHORDC1 CHST14 CLDN7 CLEC18A CLK2 CLPTM1L CNBD2 CNOT7 CNP CNTNAP3 COA8 COBLL1 COL16A1 COMT CORO7 COX7B2 CPNE1 CPNE7 CPSF7 CRLF3 CRTC1 CSKMT CST8 CTDNEP1 DDX20 DEF6 DHFR2 DHX36 DNAH10 DNAJC11 DNASE1 DOC2A DPAGT1 E2F1 EBAG9 ECM1 EDA2R EDEM3 EGFL8 EIF2AK4 EIF6 ELL3 EMC6 ENTPD6 EPHA2 ERAP1 ERMAP ERVW-1 EXTL2 FAM221B FANCE FBF1 FBLN7 FBXL19 FCSK FGF21 FHIP2B FKBP2 FKBP4 FLT3 FNBP4 FNDC3B GATC GCNT4 GDF5 GINS1 GIPC2 GIPR GLT8D2 GOLGA3 GPANK1 GPR137C GPR52 GRB14 GTF2IRD2 H1-1 H1-5 H1-6 H2BC13 HCAR2 HCLS1 HCRTR1 HCRTR2 HDAC9 HDLBP HELZ2 HINFP HIP1R HIVEP2 HLA-A HLA-B HLA-C HMGB4 HMGXB4 HOOK2 HR HSD17B1 HSD17B12 HSD3B7 HSPA1L HYPK IFI30 IFT122 IFT27 IL27 IL36B ILDR2 INCA1 INPP5A INS-IGF2 INTS6 IQCB1 ITGAX ITIH3 IZUMO1 JAG2 KCMF1 KCND3 KCNH2 KCNJ15 KCTD13 KDM2B KDM3A KIAA0408 KIAA1143 KNTC1 KRT37 KRTAP17-1 KRTAP29-1 KRTAP4-11 KRTAP4-9 KRTAP9-3 L3MBTL3 LCORL LMOD1 LMTK1 LONRF2 LOXL4 LRRC27 LRRC43 LRRC45 LRRC47 LST1 LUZP1 LY6G5C LYRM4 MAK16 MAN1A2 MAPK6 MARCHF3 MASP2 MAST3 MC4R MCCD1 MCL1 MDFIC MED30 MGST3 MINK1 MIPEP MLXIP MLXIPL MMAB MMP24 MPHOSPH6 MPIG6B MPV17L2 MRPL28 MRPL34 MRPS31 MST1R MTCH2 MTMR11 MTX1 MUC21 MUC22 MUS81 MYH7 MYO1H NAA25 NADK NBAS NBEA NCAN NCEH1 NCKAP5 NEXN NFU1 NHERF4 NHSL3 NINL NKAPL NKPD1 NLRX1 NPC1 NPEPPS NPIPB11 NPIPB6 NPIPB8 NPTX1 NR2C2 NR4A3 NRXN2 NSMCE4A NSRP1 NT5C2 NTAN1 NUDCD3 NUP160 OAF OR12D3 OR2B2 OR2J1 OR2W1 OR5V1 OXNAD1 PACSIN1 PATJ PAX8 PBXIP1 PCDH11X PCDHA1 PCDHA2 PCDHA9 PCDHAC1 PCSK1 PCSK7 PDCD6 PDE3B PDILT PEMT PGBD1 PHC1 PHETA1 PHLPP2 PI4KB PIDD1 PIERCE2 PIEZO1 PKD1 PKDREJ PLAG1 PLCL1 PLEKHA1 PLOD1 PLXND1 PMPCB PNMA8B PNPLA2 POC5 POU2F3 PPARG PPP1R18 PPP1R36 PPT2 PRDM2 PRIM1 PRR14 PRRT3 PRSS16 PRSS53 PSMD2 PSMD9 PSORS1C1 PTH1R PTPN12 R3HDM2 RASIP1 RBL2 REXO1 RMDN1 RNF138 RNF168 RP9 RRP7A SALL4 SAMD11 SART3 SAT2 SATB2 SBK1 SBNO1 SCAND3 SDR9C7 SEC31B SEMA3F SEMA6C SENP2 SETD5 SFTA2 SH2B1 SH2B3 SHISA4 SHISAL2B SIGLEC9 SIPA1L3 SIRAL2 SIX6 SKIC2 SLC17A2 SLC22A10 SLC2A2 SLC2A4RG SLC35D4 SLC38A9 SLC39A8 SLC44A2 SLC44A4 SLC4A2 SLF2 SLFNL1 SMAD3 SMIM22 SMIM29 SMOC1 SNAPC3 SNX19 SOS2 SP4 SPAG8 SPRING1 SRSF9 STEEP1 SULF2 SULT1A1 SULT1A2 SUN2 SUSD5 TACC2 TAP2 TAT TBX15 TCF19 TCP11 TEX14 TFAP2D TFAP4 TGFA TH THAP3 TIMM17A TIPIN TKFC TLCD3B TLN1 TLR6 TLR8 TM4SF19 TM6SF2 TMEM116 TMEM252 TMEM52 TNPO3 TNRC6A TP53 TPCN2 TRAF3 TRAPPC10 TRIM15 TRIM31 TRIM47 TRIM65 TRIM66 TRMU TRPT1 TSEN15 TSLIG2 TTI2 TYK2 UBE3B ULK3 UNC5CL UNC79 UPF3A UQCC1 UQCC3 UTF1 UTS2 VARS1 VARS2 VASN VSIG2 WDR46 WDR55 WDSUB1 WNT8B XAGE5 XRCC3 YIPF7 ZBTB46 ZDBF2 ZFP36L1 ZKSCAN4 ZKSCAN8 ZMIZ2 ZNF12 ZNF184 ZNF311 ZNF322 ZNF500 ZNF608 ZNF646 ZNF654 ZNF76 ZNF768 ZSCAN31 ZXDA

Column: 13059_2020_2089_MOESM3_ESM.xlsx-4_Diastolic_blood_p-symbol
Genes (177): AAMDC ADAMTS7 ADO AGT AKAP19 AMOTL2 ANAPC4 AP5B1 ARHGEF3 ARIH2 ASPHD1 ATXN2 BAG3 BAG6 BLTP2 BSN BTN2A1 BTNL2 C12orf71 CATSPER2 CCDC85A CD300A CENPE CEP120 CERS5 COA8 CPA4 CSKMT CSPG5 CSTA CYP11B2 DBH DGAT1 DMTN DPEP1 EDEM3 ERAP2 ESAM EXD1 FBN2 FBXL19 FNBP4 FUT2 GABRB1 GFER GIMAP6 GIMAP7 GIP GPANK1 GRM7 H1-1 H1-5 H2BC13 HAUS8 HELZ2 HFE HLA-C HOXD9 HSD3B7 IFNGR2 IRAG1 ITGA9 JAG1 JMJD1C LMAN1L LMOD1 LST1 MAP4 MAST3 MCM7 MEFV MST1R MTUS1 MUC22 MYEOV NAT8 NBR1 NCAN NCAPG NHERF2 NKAPL NPR3 NR0B2 NT5C2 NUP160 NUSAP1 OBP2B OR10C1 OR12D3 OR14J1 OR2B2 OR4X2 ORC4 PARP1 PDILT PHETA1 PITPNM2 PLCE1 PLCG1 PLEKHM2 POC5 POLN PPP1R18 PREX1 PRR14 PRSS48 PRSS53 PSMB8 PSMB9 PTPRJ PUDP REPIN1 RGL3 SAT2 SBNO1 SCD SCN7A SDCCAG8 SENP2 SENP7 SFTA2 SGIP1 SH2B3 SHISA4 SIPA1 SKIC2 SLC15A2 SLC16A1 SLC17A3 SLC39A8 SLC44A4 SLC4A8 SLX4IP SOS2 SPINK8 ST7L STAB1 STEAP2 STRC STXBP5 SULF2 SWAP70 SYNPO2L TADA3 TAGLN TBC1D10B TCF19 TM6SF2 TMEM109 TMEM116 TMEM87B TMPRSS12 TNS1 TNXB TSNARE1 UBP1 UFSP1 ULK3 ULK4 USHBP1 USP45 VARS1 VARS2 VPS37C WDR12 WDR72 WLS XRCC3 ZHX3 ZKSCAN3 ZKSCAN4 ZNF100 ZNF322 ZNF589 ZSCAN12 ZSCAN31 ZZEF1

Column: 13059_2020_2089_MOESM3_ESM.xlsx-5_Systolic_blood_pr-symbol
Genes (188): ADAMTS8 ADO ADRB2 AGMAT AGT AKAP10 AMOTL2 ANKIB1 ANKRD65 ARFGAP2 ARHGEF3 ARPC1B ART5 ARVCF ASPHD1 ATXN2 BAG6 C12orf71 CACNA1D CASZ1 CAV2 CCDC85A CD300A CD68 CDHR4 CDKN1A CEBPZ CENPW CEP68 CERS5 CFAP144 CGAS CIMIP2B CLDN7 COL21A1 COMT COPS7A CWH43 CYP11B2 DBH DCAF4 DDHD2 DDI2 DNAI4 EHMT2 ERVW-1 F2 FGF21 FHL5 FN1 FNBP4 FUT2 GABRB1 GALNT4 GEM GIMAP6 GIMAP7 GOSR2 GRM7 HFE HHIPL1 HIGD1B HOXB7 HOXD4 HOXD9 HSPA1L IER5L IGFBP3 IMMT INPP5A IRAG1 IRAK1 ITGA9 ITIH3 IZUMO1 KANK2 KANSL1 KCNH3 LACTB LKAAEAR1 LMAN1L LRBA LRRC37A LRRC37A2 LRRC61 LRRC69 LSP1 LY6G6F MAPT MEIOSIN MTERF1 MUS81 MUTYH MYEOV NADK NAGA NCAPG NECAB1 NHERF2 NOTCH3 NOX4 NPR3 NUP160 NUSAP1 OR4B1 OR4C11 OR4C46 OR4X2 OR5B12 OR5K2 OR8J3 PCGF6 PDCD11 PHETA1 PKD1 PLCE1 PLEKHM2 PNO1 PRDM16 PRKAG1 PRRC2A PSMB7 PSMD11 PSORS1C2 PTPRJ RABEPK RAPSN RASIP1 REPIN1 REXO1 RGL3 RPS6KL1 RTN3 SAGE1 SAPCD1 SERPINA1 SH2B3 SIPA1 SLC15A2 SLC16A1 SLC17A3 SLC35G6 SLC39A14 SLC39A2 SLC39A8 SLC44A4 SOS2 SPINK8 SPPL2C SREK1IP1 SSH1 STAB1 STH STXBP5 SULT6B1 SWAP70 SYNPO2L TADA3 TAF5 TAS1R3 TBCK TBX5 THAP3 TIE1 TMEM116 TMEM187 TMEM52 TMEM87B TNRC6A TNXB TRIM49B TUBD1 TXLNA TXN ULK3 ULK4 UPF3A USP8 UTP25 VARS1 WHR1 WNT9B XBP1 YDJC ZAR1 ZFP91 ZNF589 ZXDA

Column: 13059_2020_2089_MOESM3_ESM.xlsx-6_Menarche_age_at-symbol
Genes (146): ADCY3 ADGRD2 AKAP7 ANAPC4 ANP32E AVL9 BAG6 BCL6 BDNF BRWD1 C14orf39 C3orf18 CAMLG CCDC170 CCDC71 CCND3 CENPO CETN3 CHAF1B CHRNA5 CITED1 COG6 CRLF1 CSAG1 CTNNAL1 DZANK1 ELOA2 ELP4 EXD1 FAR2 FBLL1 FBXO38 FLT3 FNDC9 GAL3ST4 GNL3 GNRH1 GPATCH8 GPR101 GPR45 GTF2IRD2 HLA-B HLA-C HLA-DQA2 HSD17B12 HYI IFT54 IPMK IQCK IRF5 ITIH3 KANSL1 KATNAL2 KDM4A KTI12 LCA5L LRRC34 LRRC37A LRRC37A2 LRRC53 MADD MAGEA6 MAPT MAST3 MC3R MCM7 MCM9 METTL15 MISP3 MME MPL MST1R MTCH2 MVD NEUROD1 NIM1K NOB1 NPBWR1 NQO1 NTAN1 NUP160 OLFM2 OR13H1 OR5AR1 OR5M10 PCBP4 PDE11A PDILT PEMT PJA1 PLEKHO2 PML POLDIP3 PPP1R1B PSMD13 PSORS1C1 PSORS1C2 RARS1 REXO1 RIC8A RMND1 RPL29 RRN3 SACK1E SCAI SCMH1 SEMA3F SEMA4G SENP6 SIRAL2 SIX6 SKOR2 SLC13A4 SLC38A10 SLC44A4 SMARCAD1 SOCS4 SPPL2C SPRY4 SREK1IP1 STAB1 STH STIL STK33 STXBP5 SULF2 TBX3 TIE1 TMEM87A TNXB TRIM52 TRIM66 UPK1A USP35 VARS1 WDR18 WSCD2 ZBTB5 ZFYVE9 ZKSCAN3 ZNF214 ZNF331 ZNF654 ZNF768 ZNF799 ZXDA

Column: 13059_2020_2089_MOESM3_ESM.xlsx-7_Menopause_age_at-symbol
Genes (80): ABHD12 ABRAXAS1 ADRB3 AKAP13 ANAPC4 ARID3A BAG6 C6orf47 CCDC32 CDC37 CHEK2 CHUK CLPB DIPK1A DOK5 EAPP EFHC2 EMC10 ERBB2 EXD1 EXO1 FANCB FANCI FIGNL1 FIRRM GJA9 GSDMB HELB HLA-F KLHL22 LRRN4 LST1 LY6G5C MAOA MCM8 METTL25 MST1R NBR1 NCOA5 NDUFAF1 NDUFAF8 NLRP11 NOTCH4 NT5C2 NUSAP1 PNP PPM1F PPP2R3A PRDM7 PRIM1 PRM2 PRMT3 PRRC2A PVRIG RAB5B RAD54L RHBDL2 RPA1 SELE SFTA2 SLC44A4 SPATA31H1 SPG7 SPIRE2 SPRTN STAG3 STARD3 TCL1B TMEM120B TMEM150B TMEM214 TMEM238 VARS1 YBX2 ZAR1 ZNF12 ZNF276 ZNF654 ZNF728 ZPBP2

Column: 13059_2020_2089_MOESM3_ESM.xlsx-8_Intraocular_pressure-symbol
Genes (71): ACP2 AKAP19 ALKBH6 ANGPTL7 ARHGEF12 ATP4B C4BPB C6orf47 CAV2 CDC50A CIMIP2A CLVS2 COX6B1 CYTH1 ENO2 EXOC6 F2 FAM177A1 FCGR1A FMO4 FOLH1 FOXG1 GAPT GLYR1 IKZF1 KCTD12 KIF3C KLF12 LEPROTL1 MCM7 MTCH2 MTFP1 MXRA7 MYL9 NDUFS5 NIPAL3 NTF3 NXT2 OR4C11 OR4X2 PAGE4 PALB2 PARK7 PILRB PLEKHG7 PLPP5 POLD3 PRKAR2B PSMC4 PVRIG QRFP RAPSN RASSF1 RBMS3 REN RIIAD1 RRM2 RTF1 SAMTOR SEPTIN8 SHMT2 SNX25 SUSD4 TEK TRIM40 TSBP1 UBE2C VPS26C YRDC ZNF408 ZNF512

Column: 13059_2020_2089_MOESM3_ESM.xlsx-9_Hand_grip_strength-symbol
Genes (253): ABHD15 ABHD8 ADAMTSL4 ADCY3 AFAP1 AGER AK9 AKAP6 AKAP7 ALDH1A2 ALS2CL AMOTL2 ANO1 AOC1 APOBR ARFGAP2 ARHGAP27 ASTN1 ATXN3L BAG6 BMP6 C20orf173 C4A C6orf47 CA3 CASQ1 CBX8 CCDC24 CCDC91 CCDC92 CD19 CDK5R1 CDK9 CENPO CEP120 CEP192 CERS2 CHRAC1 CHRNB1 CLEC18A CLIC1 CNBD2 CNNM2 COASY COLEC12 COPE CPED1 CPNE1 CPXM2 CRISPLD2 CRLF3 DARS1 DCAF12 DCAF16 DENND5B DOC2A DPEP1 ECM1 EHMT2 ELMO1 ESX1 FAM120AOS FAM187A FAM216B FAM47B FAM76B FBXW11 FDPS FLG FLNB FNBP4 FNDC3B GDF5 GEN1 GFM1 GIGYF2 GIN1 GIP GIPC2 GLIS1 GOLGA1 GPALPP1 GTF2H4 HAS1 HAUS8 HCRTR1 HECTD1 HIGD1B HLA-B HLA-C HORMAD1 HOXB1 HOXB3 HOXC6 HSD17B1 HSD17B14 HSPA1L IER5L IFT88 IGSF10 IL11 IL11RA INAFM1 INS-IGF2 ITIH4 KANSL1 KAZALD1 KCNH2 KCNJ13 KDM6B KLF1 L3MBTL3 LCT LENEP LILRB2 LILRB5 LOXL1 LRRC17 LRRC37A LRRC37A2 LRRIQ1 LTA LUZP2 LXN MAIP1 MAPT MARVELD3 MCCD1 MDP1 MEGF9 MEIOC METTL21A MGP MICAL1 MLF1 MLLT3 MMP24 MTCH2 MTMR11 MUC22 MYH2 MYLK4 MYOG NCAPG NCOA7 NEB NEXN NFATC4 NMUR2 NPIPB8 NQO1 NUDCD1 NUP160 OMG OR10AD1 OR8H2 PACSIN1 PAM PARP6 PBXIP1 PCDHGA2 PCDHGC5 PCMT1 PDE3A PFKM PGBD1 PHF20 PILRB PKD1 PLEKHA1 PML PPIP5K2 PPP1R15A PPT2 PRIM1 PROCR PSMD2 PSORS1C2 PTPA PUS3 PVRIG R3HDM1 RAB1A RAPGEF6 RIBC2 RIF1 RPL13 RPL7A RPS6KA1 RPS6KL1 RSF1 RTL9 SACK1C SCAI SEH1L SERPINA1 SH2B1 SIRAL2 SIX6 SKIC2 SLC22A4 SLC25A43 SLC25A5 SLC39A14 SLC39A8 SLC44A4 SLC68A1 SMCO3 SMPD2 SNAI1 SNAP47 SPG7 SPPL2C SSTR4 ST7L STH STK39 SWT1 TAP2 TBKBP1 TCP11 TCP11L2 TFAP2D TGM5 THBS3 TIMM44 TMEM147 TMEM216 TNRC6A TNRC6B TNXB TSBP1 TSEN15 TUBG2 TULP1 UBAP2 UFSP1 UQCC1 VARS1 VARS2 WBP1L WIPI1 WNT9B YWHAZ ZBED3 ZFP36L2 ZNF185 ZNF219 ZNF568 ZNF585B ZNF641 ZNF799 ZSCAN16

Column: 13059_2020_2089_MOESM3_ESM.xlsx-10_1_Male-pattern_bald-symbol
Genes (94): AGRP AP3D1 AR ARHGAP27 ARHGEF19 ARHGEF9 B3GNT8 B9D2 CASZ1 CENPW CEPT1 CERS5 CHRNB1 CIROZ COL25A1 CRPPA CRTC2 CRTC3 DENND4B DMAC2 DNAAF10 EDA2R EDAR EDEM2 EEF1AKMT2 EMILIN3 EXOSC5 FARSB FLG FMNL1 GJB2 GORAB HEPH HINT3 HMGB4 HOXC13 HOXD4 INPP5B KANSL1 KDM4A KREMEN1 KREMEN2 KRT71 KRT85 LAMA2 LAMC3 LCLAT1 LGR4 LPIN3 LRRC37A LRRC37A2 MAPT MASP2 MC1R MEGF8 MSN MTMR11 OPHN1 OR5L2 PAM PAX3 PBX1 PHLDA3 PLCG1 PRDM6 RIBC2 RSPO2 SIRAL2 SKAP2 SLC39A8 SMC1A SPAG17 SPPL2C SSPN SSX7 STH STK16 SULF2 TBX15 TMEM81 TMPRSS12 TRDMT1 TRO UBQLN2 VSIG4 WNT10A XBP1 YIPF6 ZBTB22 ZFP36L2 ZHX3 ZNF366 ZNF572 ZNF774

Column: 13059_2020_2089_MOESM3_ESM.xlsx-10_2_Male-pattern_bald-symbol
Genes (7): AR GORAB KRT25 MAPT PAX3 SIM1 UBL3

Column: 13059_2020_2089_MOESM3_ESM.xlsx-10_3_Male-pattern_bald-symbol
Genes (15): AR EDA2R EMILIN3 HEPH KANSL1 LRRC37A LRRC37A2 MAPT PAX3 RREB1 SLC39A8 SPPL2C STH WNT10A ZHX3

Column: 13059_2020_2089_MOESM3_ESM.xlsx-10_4_Male-pattern_bald-symbol
Genes (90): AGRP AR ARHGAP27 ARHGEF19 ATF7IP B3GNT8 BCORL1 CASZ1 CBX8 CCDC34 CENPW CEP112 CERS5 CIROZ CRTC2 CRTC3 DMAC2 DNTTIP2 EDA2R EDAR EDEM2 EEF1AKMT2 EMILIN3 ETAA1 EXOSC5 FLG FOXL2NB GJB2 GNL3L GORAB HEPH HINT3 HOXC13 HOXD4 HOXD8 IER5L INAVA INPP5B JUP KANSL1 KREMEN1 KRT36 KRT71 LAMC3 LGR4 LRRC36 LRRC37A LRRC37A2 MAPT MASP2 MC1R PAM PARD6A PAX3 PHLDA3 PLBD1 PLEKHM2 POLL PPP2R3A PRDM6 PRMT6 RIBC2 RREB1 RSPO2 SCYL3 SELE SIM1 SIRAL2 SKAP2 SLC27A5 SLC39A8 SMLR1 SMPD3 SPPL2C SRARP STH TBX15 THADA TMPRSS12 TRAF3IP2 TRO TSNAXIP1 VSIG4 WNT10A XBP1 ZFP36L2 ZHX3 ZNF462 ZNF497 ZNF774
